Paper: PMC9319584
Source: Rummagene, which extracts columns of genes from supplementary tables. Genes are given as human symbols even where the study used another organism, and not in the table's order.

Column: membranes-12-00643.nxml--Protein_Name
Caption: most connected in the network from the 10 up-regulated genes revealed by the array (**Table 2**)  Principal proteins of the protein–protein interaction network from the ten top up-regulated genes of spleen NK1.1+, CD4+ T cells from mice that produce IgG anti-NPA antibodiesCASP1USP50PIK3C3CD86IRAK4PTPRSCCR8CD8ANALP3
Genes (10): RTN4, EIF2AK2, FOXP3, TRAF6, IRAK1, TNIP2, NLRP3, TLR9, UNC93B1, IL1B

Column: membranes-12-00643.nxml--Protein_Name_1
Genes (10): IRAK2, TLR4, PYCARD, SIRT2, IFNB1, MYD88, PIK3R4, HMGB1, IL10, IL6

Column: membranes-12-00643.nxml--Protein_Name_2
Genes (9): IRAK4, PIK3C3, CCR8, CD8A, CASP1, USP50, PTPRS, NLRP3, CD86
